Gene lists read by software from the paper's tables and supplementary files (Rummagene). Names were converted to human gene symbols, whatever the organism studied; row order is not kept.

Genes (11): ITGB5 CCDC27 FLRT1 GLYAT SHANK2 CPNE8 TENM2 TNC CECR2 SLITRK2 MID1IP1
Column: 12863_2015_Article_286.nxml--Potential_candidate_gene_symbol
Caption: Mb in size each explained more than 1 % of the genomic variation (Table **3**)  Results from GWAS for kyphosis including chromosome, one megabase window and percent of genomic variation associated with the one megabase window for all significant associations (>1.0 %). Potential candidate genes are presented in the last columnTNCSHANK2FLRT1GLYATCECR2CPNE8CCDC27EMX2/VRK1ITGB5TENM2MID1IP1SLITRK2

Paper: PMC4628235
